Paper: PMC5764002
Source: Rummagene, which extracts columns of genes from supplementary tables. Genes are given as human symbols even where the study used another organism, and not in the table's order.

Column: 12986_2017_Article_238.nxml--Gene
Caption: optical density A260/A280 ratios of all LD samples were 0.496 ± 0.069 μg/μL and **1**  Characteristics of gene-specific primer pairs used for qPCRReference genesATP5G1ACTBRPS9SHAS2Target genesACADMCACTCOX4COX6FATP1GLUT4OCTN2PKMSDHA
Genes (10): PKM, ATP5MC1, SLC2A4, ACTB, SLC22A5, SLC27A1, SLC25A20, RPS9, ACADM, SDHA
